Paper: PMC10603151
Gene lists read by software from the paper's tables and supplementary files (Rummagene). Names were converted to human gene symbols, whatever the organism studied; row order is not kept.

Column: 41392_2023_1638_MOESM1_ESM.docx-0-Biomarker
Caption: potential small molecules, and new targets for drug development and intervention strategies (Supplementary Table **1**)  Supplementary Table1
Genes (22): ADAR, ALKBH5, DKC1, FTO, IGF2BP1, IGF2BP2, IGF2BP3, METTL1, METTL14, METTL16, METTL3, NAT10, NSUN2, PUS7, TRDMT1, TRMT6, TUT4, VIRMA, WTAP, YTHDF1, YTHDF2, ZCCHC4
